Source: Rummagene, which extracts columns of genes from supplementary tables. Genes are given as human symbols even where the study used another organism, and not in the table's order.

Genes (807): ABAT, ABCA1, ABCB1, ABCD1, ABHD3, ABTB1, ACADM, ACAP1, ACP5, ACTG1, ACTN4, ACTR3, ACVRL1, ADA2, ADAM12, ADAM28, ADAM8, ADAMTS12, ADAMTS3, ADCY9, ADGRE1, ADGRE3, ADGRL4, ADRM1, AHCYL1, AHCYL2, AHNAK, AHSA1, AICDA, AIF1, AIM2, AKNA, AKR7A3, AKT3, ALCAM, ALDH1A2, ALDH3A2, ALDH9A1, ALOX15, AMPD2, AMT, ANK1, ANKRD22, ANXA5, APLN, APOBEC3A, APOL3, AQP3, AQP9, ARHGAP10, ARHGAP15, ARHGAP25, ARL1, ASB2, ASGR1, ASGR2, ATIC, ATM, ATP10D, ATP5F1A, ATP5F1B, ATP5MG, ATP6V1A, ATP6V1B2, AXL, B3GALNT1, B3GALT2, B3GAT1, BACH2, BASP1, BBS12, BCL11B, BCL2, BCL2L1, BCL6, BCL6B, BIRC3, BIRC5, BLK, BMI1, BMP6, BMX, BRIP1, BST1, BST2, BTN2A2, BTN3A2, BTNL8, BZW2, C1GALT1C1, C1QB, C1QC, C1orf162, C1orf54, C2CD4A, C2CD4B, C3AR1, C5AR2, C5orf15, CA2, CALD1, CAMTA1, CAPG, CAPZA1, CARD8, CASP3, CASP5, CASQ1, CAVIN2, CBX6, CCDC88A, CCL1, CCL13, CCL14, CCL18, CCL20, CCL21, CCL23, CCL26, CCL3L1, CCL3L3, CCL4, CCL5, CCNA1, CCNA2, CCNB1, CCR2, CCR5, CCR7, CCR9, CCT6B, CD101, CD109, CD14, CD151, CD160, CD180, CD19, CD1D, CD2, CD200, CD207, CD209, CD22, CD27, CD300E, CD300LB, CD300LF, CD302, CD33, CD36, CD37, CD38, CD3D, CD3E, CD3G, CD4, CD40, CD47, CD48, CD52, CD53, CD55, CD59, CD6, CD63, CD68, CD69, CD7, CD70, CD72, CD79B, CD83, CD84, CD86, CD8A, CD96, CDA, CDC25C, CDC5L, CDC7, CDH2, CDH3, CDH5, CDHR1, CDK5, CDK5R1, CDKN3, CEACAM3, CEACAM8, CEBPA, CENPF, CETN3, CFHR3, CFL1, CFLAR, CFP, CHRM3, CHST12, CHST15, CLCN5, CLEC10A, CLEC14A, CLEC17A, CLEC1A, CLEC4A, CLEC4C, CLEC5A, CLEC7A, CLEC9A, CLIC2, CLIC3, CLTB, CMA1, CMKLR1, CNPY3, CNPY4, CNR1, CNR2, COL1A1, COL23A1, COL3A1, COL4A1, COL4A4, COL5A3, COL6A1, COL6A2, COX7A2L, CPA3, CPM, CR2, CREB1, CREB3L4, CREB5, CRTAM, CRTC2, CRTC3, CRYBB1, CSE1L, CSF1, CSF1R, CSF2, CSF2RA, CSF3R, CSNK2A2, CSRP2, CSTA, CSTB, CTBS, CTPS1, CTSD, CTSG, CTSS, CTSZ, CXCL1, CXCR1, CXCR2, CXCR4, CXCR6, CYBB, CYLD, CYP27A1, CYP27B1, CYRIA, CYTH1, DAB1, DAB2, DACH1, DAPK1, DAPK2, DAPP1, DARS1, DAXX, DAZAP2, DBNL, DCAF12, DCN, DDX17, DDX55, DEPDC5, DGKH, DHFR, DIPK2B, DLC1, DLEU7, DLL4, DNAJC12, DOC2B, DOCK9, DPP4, DPYD, DRC2, DUSP14, DUSP2, DUSP6, DYNLL1, DYRK2, EDN1, EGR3, EIF1, EIF3M, EIF4A1, ELMO2, ELMOD3, EMCN, EMP1, EMP3, ENC1, ENG, ENPP1, ENTPD5, ERBB3, ESAM, ESCO2, ESM1, ETS1, EVI5, EXO1, EXOC6, EXOSC9, EZH2, F11R, F12, F13A1, FABP1, FABP5, FADD, FAM124B, FASLG, FBXO30, FCAR, FCER1A, FCER1G, FCGR1A, FCGR2A, FCGR2B, FCGR2C, FCGR3A, FCGR3B, FCN1, FCRL1, FCRL2, FCRL3, FCRL4, FCRL5, FCRL6, FCRLA, FERMT3, FES, FFAR2, FGF18, FGF2, FGF7, FKBP4, FLT3LG, FN1, FOSB, FOSL1, FOXP3, FPR1, FPR2, FRAT2, FRMD4A, FST, FSTL1, FTL, FUCA1, FURIN, FUT4, FUT5, FYN, FZD2, FZR1, GAB3, GABARAP, GASK1B, GATA2, GATA3, GATM, GBP3, GDE1, GEMIN6, GFPT2, GIPR, GLIPR1, GLS2, GLUD1, GM2A, GMPR, GNAI1, GNG7, GNLY, GPR137B, GPR18, GPR183, GPR25, GPR27, GPR65, GPRC5C, GPSM3, GPT2, GPX1, GRB2, GREM1, GREM2, GRIN1, GSS, GSTA4, GUSB, GZMA, GZMH, GZMK, GZMM, HAL, HAPLN3, HAVCR1, HDAC9, HDC, HDGFL2, HECW2, HELLS, HEY1, HHIP, HIGD1A, HIVEP2, HK3, HLA-DMB, HLA-DOB, HLA-DPA1, HLA-DPB1, HLA-DQA1, HLA-DQA2, HLA-E, HNMT, HOXA1, HRH1, HS2ST1, HS3ST1, HSD11B1, HSPA4, HSPA6, HSPB6, HTR2B, HUNK, HVCN1, IARS1, ICAM2, ICAM3, IDH3A, IFI16, IFITM2, IFT80, IGF1, IGF2, IGFBP5, IGSF6, IKZF1, IL10RB, IL12A, IL17A, IL17C, IL17F, IL17RA, IL17RC, IL17RE, IL18BP, IL1RN, IL21R, IL23A, IL26, IL2RB, IL32, IL34, IL3RA, IL4R, IL5RA, ILDR1, INKA2, INPP5F, IRAG2, IRF1, ISM2, ITGA2B, ITGA4, ITGA9, ITGAL, ITGAM, ITGB1, ITGB2, ITGB4, ITIH2, ITK, IVNS1ABP, KANK2, KDM4C, KDR, KIF11, KIR2DL1, KIR2DL2, KIR2DL3, KIR2DS1, KIR2DS2, KIR2DS4, KIR2DS5, KIR3DL1, KIR3DL2, KIRREL3, KLF5, KLHL21, KLHL7, KLRC1, KLRF1, KLRG1, KNTC1, KRT23, KRT80, KRT86, L1CAM, LAIR2, LAMC1, LAMP2, LAMP3, LCK, LCORL, LDB3, LGALS1, LGMN, LILRA5, LILRB5, LIME1, LIPA, LMNB1, LONRF3, LRP1, LRRC32, LRRC42, LSP1, LST1, LTC4S, LTK, MAGED1, MAK, MAN1B1, MAPK7, MARCKSL1, MARCO, MBP, MC5R, MDH1, METRNL, METTL21A, MFAP3L, MGAM, MICA, MICAL3, MICB, MINPP1, MLST8, MMD, MMP12, MMP15, MMP25, MMRN1, MMRN2, MNDA, MOCOS, MPL, MPZL1, MRC1, MS4A1, MS4A2, MS4A6A, MSRB1, MYC, MYCT1, MYL6B, NAA16, NCAM1, NCF1, NCOA4, NCR1, NCR2, NDUFB9, NEFL, NFATC2IP, NFKBIA, NIBAN3, NKG7, NME8, NOL11, NOS2, NOTCH3, NPL, NR4A3, NRP1, NRP2, NTRK1, NUCB2, NUF2, OFD1, OGT, OSBPL1A, P2RX5, P2RY10, P2RY14, PALMD, PAMR1, PARVG, PDCD1, PDCD1LG2, PDCD6, PDE4B, PDE6C, PDGFRL, PDIA4, PDPN, PEAR1, PELO, PGF, PGGHG, PHLDA1, PHRF1, PIK3IP1, PILRA, PKD2L2, PKM, PLA2G4A, PLAU, PLEK, PLXNA2, PNOC, PNPLA6, PORCN, PQBP1, PRC1, PRDX1, PROK2, PRSS23, PSAP, PSAT1, PSMC4, PTGDR2, PTGER2, PTGES2, PTGIR, PTGS1, PTGS2, PTPRB, PTRH2, RAB1A, RAB27B, RAB38, RAE1, RAET1E, RALB, RARA, RBMS3, RCSD1, RDX, REPS1, RETNLB, RETREG1, RGS1, RGS16, RHOA, RNASE2, RNASE3, RNF125, RNF128, RNF141, ROBO4, RPL37A, RPS24, RPS7, RPS9, RRAGD, RRP12, RTKN2, RUBCN, RUNX2, RYR1, S100A12, S100A4, S100A8, S100A9, SAMSN1, SAV1, SCG2, SDCBP, SEC14L1, SELE, SELL, SELP, SERTAD2, SETD7, SFXN3, SH2D6, SH3KBP1, SHANK3, SHE, SIGLEC1, SIGLEC10, SIGLEC14, SIGLEC5, SIGLEC6, SIGLEC7, SIGLEC8, SIGLEC9, SIK1, SIRPA, SIRPG, SIT1, SKAP1, SLA, SLAMF9, SLC15A3, SLC18A2, SLC25A37, SLC35B3, SLC6A4, SLC7A7, SMAD4, SMCO4, SNURF, SORL1, SOX5, SP100, SPCS3, SPIB, SPP1, SRA1, ST3GAL6, ST8SIA4, STAB1, STAC, STAP1, STAT5A, STAT5B, STEAP4, STX4, SYNM, TACSTD2, TAGAP, TAGLN, TAL1, TBX21, TCL1A, TEK, TEX264, TFEC, THBD, THUMPD2, TIE1, TIGIT, TIMM13, TIPIN, TLR8, TLR9, TMBIM6, TMED2, TMPRSS3, TNFAIP2, TNFRSF10C, TNFRSF11A, TNFRSF17, TNFRSF1A, TNFRSF6B, TNFSF14, TNIP2, TOGARAM2, TOX4, TPK1, TRADD, TRAF1, TRAF3IP2, TRAT1, TREM1, TREM2, TREML1, TREML4, TRIB2, TSLP, TXNIP, TYRO3, UBA52, UBASH3A, UBD, ULBP1, UPK3A, UPP1, UQCRB, USP9Y, VCAM1, VEPH1, VIM, VNN1, VNN2, VWF, WIPF1, WNT5B, XPO6, XRCC6, YBX2, ZAP70, ZCCHC2, ZCRB1, ZEB2
Column: DataSheet2.xlsx-S3-Table_S3_The_gene_sets_for_marking_28_immune_cell_types_endothelial_cells_and_fibroblasts
Caption: Click here for additional data file

Genes (54): ADORA2A, ARG1, BTLA, BTN3A1, BTN3A2, CD28, CD40, CD40LG, CD70, CTLA4, CX3CL1, CXCL9, EDNRB, ENTPD1, GZMA, HLA-A, HLA-B, HLA-C, HLA-DPA1, HLA-DPB1, HLA-DQA1, HLA-DQA2, HLA-DQB1, HLA-DQB2, HLA-DRA, HLA-DRB1, HLA-DRB5, HMGB1, ICAM1, ICOS, IDO1, IFNA1, IFNA2, IFNG, IL10, IL13, IL1A, IL1B, IL2, IL4, KIR2DL1, KIR2DL3, LAG3, MICA, MICB, PRF1, SELP, SLAMF7, TGFB1, TIGIT, TLR4, TNF, VEGFA, VEGFB
Column: DataSheet2.xlsx-S5-Table_S5_The_details_of_75_immunomodulator_molecules
Caption: Click here for additional data file

Genes (75): ADORA2A, ARG1, BTLA, BTN3A1, BTN3A2, CCL5, CD27, CD274, CD276, CD28, CD40, CD40LG, CD70, CD80, CTLA4, CX3CL1, CXCL10, CXCL9, EDNRB, ENTPD1, GZMA, HAVCR2, HLA-A, HLA-B, HLA-C, HLA-DPA1, HLA-DPB1, HLA-DQA1, HLA-DQA2, HLA-DQB1, HLA-DQB2, HLA-DRA, HLA-DRB1, HLA-DRB5, HMGB1, ICAM1, ICOS, ICOSLG, IDO1, IFNA1, IFNA2, IFNG, IL10, IL12A, IL13, IL1A, IL1B, IL2, IL2RA, IL4, ITGB2, KIR2DL1, KIR2DL3, LAG3, MICA, MICB, PDCD1, PDCD1LG2, PRF1, SELP, SLAMF7, TGFB1, TIGIT, TLR4, TNF, TNFRSF14, TNFRSF18, TNFRSF4, TNFRSF9, TNFSF4, TNFSF9, VEGFA, VEGFB, VSIR, VTCN1
Column: DataSheet2.xlsx-S5-Unnamed_1
Caption: Click here for additional data file

Genes (69): ADORA2A, ARG1, BTLA, BTN3A1, BTN3A2, CCL5, CD27, CD274, CD276, CD28, CD40, CD40LG, CD70, CD80, CTLA4, CX3CL1, CXCL10, CXCL9, EDNRB, ENTPD1, GZMA, HLA-A, HLA-B, HLA-C, HLA-DPA1, HLA-DPB1, HLA-DQA1, HLA-DQA2, HLA-DQB1, HLA-DQB2, HLA-DRA, HLA-DRB1, HLA-DRB5, HMGB1, ICAM1, ICOS, ICOSLG, IDO1, IFNA1, IFNA2, IFNG, IL10, IL13, IL1A, IL1B, IL2, IL2RA, IL4, ITGB2, KIR2DL1, KIR2DL3, LAG3, MICA, MICB, PDCD1LG2, PRF1, SELP, SLAMF7, TGFB1, TIGIT, TLR4, TNF, TNFRSF14, TNFRSF18, TNFRSF4, VEGFA, VEGFB, VSIR, VTCN1
Column: DataSheet2.xlsx-S5-Unnamed_2
Caption: Click here for additional data file

Paper: PMC8784608
